Paper: PMC4226403
Gene lists read by software from the paper's tables and supplementary files (Rummagene). Names were converted to human gene symbols, whatever the organism studied; row order is not kept.

Column: v1.xml-Table_1-Protein
Genes (9): CDCA5, PDS5A, PDS5B, RAD21, SMC1A, SMC3, STAG1, STAG2, WAPL
